Gene lists read by software from the paper's tables and supplementary files (Rummagene). Names were converted to human gene symbols, whatever the organism studied; row order is not kept.

Genes (235): ANKRD36, SUMO2, RPS25, NPIPB11, PFN1, TMED10, ZYG11B, RPS26, EID1, EIF3C, SSR2, IER3, CMSS1, WDR83OS, TIMP3, UBA52, ATG10, LAMB1, GTF2H2, HLA-C, RPL35A, SNRPB2, UQCRHL, CNTNAP3B, TPST2, UBE2S, SMOC1, CORIN, BAALC, NPIPB4, HNRNPA1L2, VGF, WDR41, MT-ND4L, RPS3A, PFDN5, NPIPB3, TMEM158, POTEM, DGKI, TMED7, FAU, CNPY2, PPP1R12B, THBS1, AQR, RPL21, PTPRG, CALD1, GAPDH, NOMO2, COX6C, HNRNPA1L3, TUBA1B, TMEM179B, XAGE1A, REV3L, CNTNAP3, APOO, TPT1, RPL32, RPS8, CT45A7, ZNG1F, RPS4X, NUDCD3, RNASEK, NBPF19, ZNG1A, S100A6, IL6ST, LHFPL3, NPIPB5, CHCHD3, LRCH3, IFITM3, RPL23A, DDOST, NBEAL1, IGFBP7, TMSB10, CT45A6, S100A1, ALDH1A3, TSPAN9, CCDC200, NSF, RPL15, HGF, RGPD4, NKTR, MT-ATP6, LRRC37A3, COL9A3, SPDYE6, VIM, PCNP, CALM1, NOMO3, CT45A3, RNF13, POTEF, NPIPB12, HSPE1, SOD3, TRMT112, CT45A5, CD151, NBPF20, SRGAP2, RPL10, RBFOX2, MGP, JMY, NBPF15, ARL14EPL, RGPD5, MT-ND6, BAIAP2L1, SOX10, DTL, SPDYE2, CFL1, RPL26, OAZ1, SLTM, NBPF10, ZNG1B, RPL17, SV2C, SLC5A3, RPS23, HEXB, FTH1, SRGAP2C, EIF4B, RGPD2, EIF2S2, GTF2H2C, POLA1, PLEKHA7, PDIA6, UBB, NAIP, FRAS1, SLC35F1, PLCG2, RGPD1, ARB2A, PPIB, PLP2, NBPF14, ANKRD36B, AKAP19, NBPF9, HSPA4L, CDH12, ATP5F1D, ETFB, NBPF12, EIF5A, EPHA5, MFSD12, MLH1, SRGAP2B, FLRT3, RGPD8, RGPD6, HSP90B1, CTSA, MIF, PRDX6, RPL35, PNPLA8, DTWD2, RGPD3, LEPROT, NOMO1, SOX9, KDELR2, C1QBP, CSF1R, NDUFB9, NBPF26, SESN3, ATP1A1, MAP3K13, DACH1, PCDH11X, EMILIN1, P4HB, NPIPB13, HSD17B12, GAREM1, NBPF11, XAGE1B, RPL30, ADGRE3, TUBA1C, NOTCH2, TNC, ITGA6, OS9, CNTNAP3C, STEAP1B, EIF3CL, PRDX1, MGST2, POTEI, KNOP1, TIMP1, ARPC1B, PIGK, MECOM, ERLEC1, WDR47, NOTCH2NLC, RPL5, SNED1, PTPRD, WIPF1, ARMC9, TAOK3, MT-CO3, IGFBP2, PA2G4, PHB1, DHFR, RCN1, RIPOR2, HNRNPA1, AMBRA1, ZNG1E, POTEJ, LOXL3
Column: 41467_2023_39813_MOESM5_ESM.xlsx-Figure_2g-A375

Genes (206): BAIAP2L1, CALM1, REV3L, ANK2, TPT1, NOMO3, MT-ND6, CSF1R, ARB2A, RPL26, NPIPB13, CLIC1, CCDC200, PCNP, UBE2S, PFDN5, RPL35A, TFPI, LRCH3, AQR, NKTR, PLEKHA7, GNGT1, PTPRD, DHFR, PPIB, SPP1, NBPF20, NSF, SRGAP2, CCSER1, SPINT2, P4HB, CNTNAP3C, DDAH1, PDE4DIP, WDR47, EID1, DYNC1LI2, PFN1, RPL10, RPL32, RHOBTB3, CORIN, FTH1, GAPDH, DAPK1, GTF2H2C, HSPA4L, AKAP19, CALD1, NUDCD3, RPL15, IER3, NPIPB5, CASP10, APOO, NBPF15, HNRNPA1, ADGRE3, ANKRD36B, S100A6, RGPD8, RPL35, HNRNPA1L3, C14orf39, RGPD3, RPS4X, RPL5, MZT2B, ANKRD36, COXFA4L3, NBPF11, NBPF26, NOTCH2, RNF13, UBE3A, UBB, CFL1, FADS1, NBPF12, RGPD4, BCL2L14, RUMY1, STX3, RGPD6, CNPY2, CMSS1, ZNG1E, SRGAP2B, RIPOR2, PNPLA8, SNW1, TUBA1B, CLVS1, MYL6, PDIA6, NPIPB12, NPIPB3, CHMP1B, PA2G4, MDH1, TMED10, RPL23A, NNMT, GLT8D2, CNTNAP3, MAP3K13, NBPF14, UBA52, CCT4, PLCG2, CDH12, TSPAN9, NBPF9, MIF, MT-CO3, ZNG1A, S100A11, LSAMP, IFITM3, FAU, PSMA3, EIF3C, ARL14EPL, JMY, TIMP1, SRGAP2C, NBEAL1, ANKRD36C, RPS3A, MCFD2, KDELR2, MGST2, SMOC1, ZYG11B, RPL17, SMCHD1, EIF5A, PRDX2, GTF2H2, IL6ST, RPS23, RGPD2, MLH1, NPIPB4, PRDX1, TMSB10, NOMO1, TMEM205, ZNG1F, HNRNPAB, LANCL1, RBFOX2, DTWD2, POLA1, MT-ATP6, EIF2S2, OGFRL1, HIF1A, NBPF19, RUMY3, NPIPB11, NOMO2, RPL21, SSR2, PRDX6, EIF4B, EIF3CL, RGPD5, MAP3K20, DTL, TPST2, ITGA6, ARMC9, HNRNPA1L2, MT-ND4L, PLOD2, ZNG1B, RPS25, STEAP1B, DGKI, AMBRA1, PPP1R12B, WDR41, SSR1, RNASEK, IWS1, LRRC37A3, GAREM1, TAOK3, SLTM, PIGK, HSPE1, NOTCH2NLC, SLC35F1, CHCHD3, TUBA1C, NBPF10, TFPI2, THBS1, CCDC88A, CNTNAP3B, HSP90B1, FRAS1, RPL30
Column: 41467_2023_39813_MOESM5_ESM.xlsx-Figure_2g-H2030

Genes (300): RPS25, MOB1B, TRIM14, SLC39A1, ZNF407, GSTM4, SUB1, MTPAP, TNFSF10, SLC25A13, PRSS23, IFT25, VPS13C, VAV3, PIGX, HSPB1, MSR1, FAAP20, CDC42SE1, SCAND1, NBPF15, TCEAL9, ITGAE, NHSL1, LCOR, MARCHF7, CSTB, CARMIL1, BTBD2, CBLB, MLLT10, MYSM1, SENP5, PPP1R14B, ALPK1, MRPS34, PDLIM3, ATP6V1H, NDUFB1, HLA-DPA1, TMEM134, SELENOS, PDIA5, HPS3, TC2N, ENTPD1, EMP2, MAP1LC3B2, ELF1, CEP95, UBA1, OBSL1, DTYMK, POM121C, NEDD8, NBPF10, SMARCB1, UGT1A1, HAVCR2, AFF1, FAM13A, FNDC3A, LAMA1, MCMBP, MRPL16, CTPS1, CDH6, ARMH3, MALSU1, NHERF1, C12orf60, PDE10A, PLXDC2, GOLGA8B, FRYL, HSPA4L, RPS21, PACSIN2, SNRNP35, IFI30, PAIP2, GLRX, DTX2, SNX10, MTHFD1, RUMY1, ARHGEF10L, APOLD1, KCP, TM2D3, CMC4, MXD3, UBE2D2, RBIS, PSMA2, SDHA, UQCRQ, SARNP, UBE4B, CNN3, IER3, SLC16A1, IVNS1ABP, TRAF6, TUBB6, MAN2C1, KIFC1, ZNF771, PSMC1, EIF4E, SRPRA, PGCKA1, COX16, PSMB7, PAPPA2, PILRB, PTPN14, KAT8, TULP3, C5AR1, PDIA3, NOPCHAP1, COXFA4L3, PAXX, ARHGAP22, RPL7, SCLT1, DPP4, MED15, ARHGAP24, MTUS1, URI1, NR4A2, ERP29, C1orf52, ATP5PD, ZBTB25, NMT2, MRTFB, HSBP1L1, PKN2, SUSD6, DNAJA2, PPDPFL, NDUFA3, SLC25A46, PGF, DOP1B, POLR1C, STARD13, ISCA1, COPG1, RTTN, VDAC1, STIM2, NPIPA9, BICD1, RPL36, OLA1, PDCD4, PHACTR1, CTAG2, FXYD2, PDE4B, RPS28, ENY2, COA4, FKBP2, PSMB10, TPM1, POU2AF1, ARAP1, SLC40A1, ANKRA2, AP3S1, ELMO1, BLTP3A, COMMD2, MICAL3, NDUFB4, SULF2, BOLA2B, MAGI1, NPIPA1, CYB5A, DNAAF1, PLPP3, EPC1, ANKRD23, ATP5IF1, BCCIP, ADH5, ARHGAP29, VPS9D1, PSMA1, CALD1, PLXNC1, CHCHD1, ZBTB38, USP22, SSBP1, UBR3, SIAE, HTT, PPFIBP2, TGS1, C1orf122, UQCRH, ACAP1, UGT1A4, WWP2, MIX23, GNPTG, CCDC47, NIPSNAP2, BOLA2, TRAPPC3, NDRG1, HOOK2, NPIPA5, MROH1, TIMM17A, MTMR10, LPXN, MTHFS, TMEM176B, MT1E, GPBP1L1, CDC42EP1, TMEM258, FAM204A, SNX24, ING5, DUSP23, ZBTB1, PSMG2, BRD7, EIF3K, PKP4, TNRC6B, TNFAIP8, HSPE1, CSAD, NBPF14, SF3B6, TASOR2, SSH2, XPO7, NGLY1, CCDC191, MRPS21, TMEM91, ERCC5, ATIC, UGT1A10, ARHGEF38, HOXA6, FNTB, NR2F2, ATP5MC1, SIPA1L3, RUFY2, SIVA1, CISD1, CCNH, CHST11, CACNB2, ERN1, PIK3R1, FILIP1L, CCL4, NUDT8, ATXN1L, RPL35A, ARID5B, NBEAL1, PACRGL, GORASP2, RBM25, MDH1, TRIR, NSA2, CHCHD3, NNMT, VRK2, MTREX, CCDC9, AIG1, UGT1A6, SSU72, KLHL28, UGT2B7, UBE2G2, ATP5MJ, ZNF783, ANPEP, PPP4R3A, HMGN3, MT1X, MRPS6
Column: 41467_2023_39813_MOESM5_ESM.xlsx-Figure_4d_and_4e-gene

Paper: PMC10336110
